Source: Rummagene, which extracts columns of genes from supplementary tables. Genes are given as human symbols even where the study used another organism, and not in the table's order.

Genes (217): ACAA1, ACACA, ACACB, ACBD3, ACOT9, ACTG1, ALDOA, ANP32A, ANXA1, ANXA2, APBA3, APEX1, ARNT, ARRB2, ASF1A, ASF1B, ATOX1, AURKA, BAG2, BANF1, BOLA2, BUB3, C1QBP, C6orf58, CALM3, CAPG, CARF, CBR1, CBX3, CCT6A, CDAN1, CDC5L, CHAF1A, CHERP, CLIC4, COX17, CPNE3, CSRP1, DCD, DDX17, DDX21, DDX3X, DDX5, DDX6, DHX15, DHX9, DKC1, DNMT1, DSC1, DSG1, DUT, EBNA1BP2, EEF1D, EEF1G, EEF2, EIF3C, ELAVL1, ELOB, ELOC, ENAH, ERH, FABP5, FKBP2, FKBP4, FMR1, FRG1, FUBP3, FXR1, G3BP2, GAR1, GNL3, GRN, GRWD1, H1-10, HADHA, HAGH, HAT1, HDAC1, HIRA, HMGB1, HMGB2, HMGN2, HMGN4, HNRNPC, HNRNPD, HNRNPF, HNRNPK, HNRNPL, HNRNPR, HNRNPU, HSPA9, ICAM5, IDE, ILF2, ILF3, IPO4, KPLCE, KPRP, KRR1, LARP1, LDHA, LDHB, LMNA, LMO7, LNX2, LTV1, MAP4, MAP7, MCCC1, MCCC2, MCM2, MCM3, MCM4, MCM6, MCM7, MFAP1, MGMT, MISP, MT-CYB, MT1X, NACA, NASP, NFAT5, NIPBL, NMT1, NOLC1, NONO, NOSIP, NPM1, NPM3, NUMA1, NUSAP1, PABPC1, PABPC4, PAN2, PAN3, PARK7, PBK, PCBP1, PCBP2, PCCA, PCCB, PDIA3, PGK1, PHF5A, PIP, PPIA, PPIB, PPIF, PPP1CA, PPP1CB, PRDX1, PRDX2, PRDX6, PRPF19, PRPS1, PTCD3, PTH, RACK1, RAD52, RBBP4, RBBP7, RBBP8, RBM14, RBM17, RBMX, RCC2, RGS11, RIF1, RING1, RPL14, RRP1B, SAFB, SBSN, SDHA, SDHB, SET, SF3B1, SF3B2, SF3B3, SFPQ, SLPI, SLTM, SNX27, SPAG9, SPTLC2, SRP14, SRRM2, SRRT, STRAP, SURF6, TFAM, TFCP2, THOC3, TLK1, TLK2, TLN1, TMA7, TONSL, TOP1, TOP2A, TPM3, TPR, TRAF3IP2, TUSC1, U2SURP, UBA6, UBL5, UBN1, UBN2, UBR4, WDR44, WDR76, WWTR1, XRCC6, XRN2, ZFR
Column: mmc3.xlsx-ASF1A_WT_vs_HBM_vs_control-Unnamed_13
Caption: UniProt protein identification code. Data generated from n = 4 biological replicates. See also **Table S1**  Table S1. Statistically processed mass spectrometry data sets, related to Figures 1B, 1C, 2A, 2B, 4A, 4B, 5G, 6C, 6E, S1B–S1F, S2A, S2B, S6E, and S6F which support Figures 1, 2, and 6

Genes (262): ABCD3, ACAA1, ACACA, ACACB, ACAP2, ACBD3, ACLY, ACOT9, ACTG1, AHCY, AIMP2, ALDOA, ANXA1, ANXA2, ARCN1, ARNT, ARRB2, ASF1A, ASF1B, ATP5PO, AURKA, BAG2, BCAS2, BOLA2, BUB3, BUD31, C1QBP, C6orf58, C9orf78, CALM3, CAPG, CARF, CBR1, CCAR2, CCT6A, CDC37, CDK2, CDK4, CHERP, CLIC4, CMBL, COASY, COPA, COPB1, COPB2, CPNE1, CPNE3, CPT1A, CSE1L, CSRP1, DDX1, DDX17, DDX21, DDX23, DDX3X, DDX5, DHX15, DHX9, DKC1, DNMT1, DSG1, DUT, EDC3, EEF1B2, EEF1D, EEF1G, EEF2, EIF1, EIF3A, EIF3B, EIF3C, EIF3D, EIF3E, EIF3F, EIF3H, EIF3I, EIF3L, EIF3M, ELAVL1, ELOC, ENAH, ERH, EWSR1, FAS, FLNA, FLNB, FRG1, FSCN1, FUBP3, FXR1, G3BP1, G3BP2, G6PD, GANAB, GAR1, GLRX3, GRB2, GSTM3, HACL2, HADHA, HADHB, HAT1, HCCS, HNRNPD, HNRNPK, HNRNPL, HNRNPR, HNRNPU, HPRT1, HSD17B10, HSDL2, HSPA9, HUWE1, ICAM5, IDE, IFT52, ILF2, ILF3, IPO5, KIF5B, KPNB1, L1CAM, LIMS1, LMAN1, LMO7, LPP, MAP4, MAP7, MAZ, MCCC1, MCCC2, MCM2, MCM3, MCM4, MCM5, MCM6, MCM7, MECOM, MFAP1, MITF, MT-CYB, MT1X, MTA2, MYL6, NASP, NAT10, NEK7, NMT1, NOB1, NOLC1, NONO, NOSIP, NPM1, NUDC, NUSAP1, PBK, PCBP1, PCBP2, PCCA, PCCB, PDCD6, PDIA3, PGK1, PHGDH, PKP3, POLR3A, POLR3B, POLR3C, PPIA, PPIB, PPP1CB, PPP1R12A, PPP2R1A, PPP6R1, PRDX1, PRDX2, PRDX3, PRDX5, PRDX6, PRKDC, PRMT1, PRPF19, PRPS1, PSIP1, PSMD1, PSMD2, PSMD3, PSMD4, PSMG1, PTBP1, PTH, PTH2, RAB14, RAB5C, RAD52, RASA1, RBBP4, RBBP7, RBM14, RBM17, RBMX, RCC2, RGS11, RING1, RPAP3, RPL14, RPN1, RPN2, RRM1, RTCB, RTF1, RTRAF, SAFB, SDHA, SET, SF3B1, SF3B2, SF3B3, SFPQ, SLIRP, SLTM, SMC1A, SMC2, SNX27, SPAG9, SRP14, SRPRB, SRRT, SRSF3, STAT3, STRAP, SURF4, SYK, TECR, TEFM, TFAM, TFCP2, TFRC, THOC3, TIMM13, TLN1, TOP1, TPM3, TPX2, TRAF3IP2, TRIM28, TSR1, TUFM, U2SURP, UBA1, UBR4, UBR7, UQCR10, UQCRC2, VDAC2, VPS35, VPS4B, WDR44, WDR82, XPO1, XRCC6, XRN2
Column: mmc3.xlsx-sNASP_WT_vs_HBM_vs_control-Unnamed_13

Genes (537): ABCF1, ACAA1, ACACA, ACAP2, ACAT1, ACBD3, ACOT8, ACOT9, ACTG1, ADAR, ADK, AHCY, AIDA, AIFM1, AIMP1, AIMP2, AIP, AKAP8, ALDOA, ALYREF, ANXA1, ANXA2, ANXA7, AP2B1, AP2M1, APEX1, ARAF, ARNT, ARPC3, ARPC4, ARRB2, ASF1B, ATOX1, AURKA, BAG2, BAG3, BAG5, BANF1, BCAP31, BCAS2, BCCIP, BLM, BLVRB, BOLA2, BTF3, BUB1B, BUB3, BUD31, BZW2, C1QBP, C6orf58, C9orf78, CALM3, CAPG, CARF, CBR1, CBX1, CCAR2, CCT6A, CDC37, CDC42EP1, CDC5L, CDK1, CDK4, CEBPZ, CETN2, CHAF1A, CHD1, CHD4, CHERP, CLIC4, CLINT1, CLPB, CLPX, CMC2, CNNM2, COG6, COPA, CORO7, COX5A, CPEB4, CPNE1, CPNE3, CPSF1, CPSF2, CPVL, CSRP1, CUL1, CUL2, CUL4A, DBR1, DCAF8, DCD, DCTN2, DDB1, DDX1, DDX17, DDX18, DDX21, DDX23, DDX24, DDX3X, DDX41, DDX42, DDX47, DDX5, DDX50, DDX6, DHX15, DHX30, DHX33, DHX36, DHX9, DKC1, DLG1, DNMT1, DPM1, DPY30, DSG1, DUT, DVL3, EBNA1BP2, ECPAS, ECT2, EDF1, EEA1, EEF1A1, EEF1B2, EEF1D, EEF1G, EEF2, EIF1, EIF3A, EIF3B, EIF3C, EIF3D, EIF3E, EIF3F, EIF3H, EIF3I, EIF3L, ELAVL1, ELOC, ELP1, EMD, EMG1, ENAH, ENY2, EPB41, EPHB4, ERAL1, ERBIN, ERH, ERP29, ESCO2, ETFA, ETFB, EVL, EWSR1, EXOC5, FABP5, FAHD1, FANCI, FAS, FDPS, FEN1, FHL1, FKBP2, FKBP3, FKBP4, FKBP8, FLNA, FRG1, FSBP, FSCN1, FUBP1, FUBP3, FUS, FXR1, FXR2, G3BP1, G3BP2, G6PD, GANAB, GAR1, GMDS, GNL1, GNL3, GPKOW, GRB2, GRWD1, GTF2I, H1-10, HACL2, HADHA, HADHB, HAGH, HAX1, HDAC1, HDAC2, HGH1, HJURP, HK2, HMGB2, HNRNPC, HNRNPD, HNRNPF, HNRNPK, HNRNPL, HNRNPM, HNRNPR, HNRNPU, HPDL, HPS6, HSD17B10, HSPA9, HSPB1, HUWE1, ICAM5, IDE, IFI30, IFIT3, IFT22, IFT27, IFT46, IFT52, IFT74, IFT81, IGBP1, ILF2, ILF3, ILK, ILRUN, KANK2, KCMF1, KIF5B, KLC1, KNL1, KPNB1, KTN1, LAMA1, LARP1, LAS1L, LDHA, LDHB, LIMS1, LMNA, LMNB1, LMO7, LNX2, LPP, LRBA, LSM12, LTV1, LYAR, MADD, MAP4, MAP7, MATR3, MAX, MAZ, MCCC1, MCCC2, MCM2, MCM3, MCM4, MCM5, MCM6, MCM7, MECOM, MED12, MFAP1, MISP, MITF, MLF2, MN1, MOB1A, MOCOS, MRPL58, MSH6, MTA2, MTMR2, MTREX, MYL6, MYO1E, MYPN, NACA, NAT10, NCOA3, NCOR1, NEK7, NFAT5, NHP2, NIPBL, NME2, NME7, NMT1, NOL9, NOLC1, NONO, NOP10, NOP2, NOP56, NOP58, NOSIP, NPM1, NPM3, NPR1, NUBP2, NUDC, NUFIP2, NUP93, NUSAP1, OGT, P4HB, PA2G4, PABPC1, PABPC4, PARK7, PARP1, PARVA, PBK, PBRM1, PCBP1, PCBP2, PCNA, PDCD6, PDE3A, PDE4D, PDIA3, PDIA5, PDIA6, PEF1, PELO, PFDN1, PFDN2, PFDN6, PGAM1, PGAM5, PGK1, PHB2, PHF3, PHF5A, PHGDH, PIN1, PIP, PKP2, PLCD3, PLEC, PLOD1, PLOD3, PLRG1, PML, POLR1C, POLR2B, POLR3B, PON2, POP7, PPIA, PPIB, PPIF, PPIH, PPME1, PPP1CA, PPP1CB, PPP1R12A, PPP2R1A, PPP5C, PPP6R1, PPP6R3, PPT1, PRDX1, PRDX2, PRDX3, PRDX5, PRDX6, PRKDC, PRMT1, PRPF19, PRPS1, PSIP1, PSMD1, PSMD2, PSMD3, PSMD4, PSME1, PSME3, PTBP1, PTCD3, PTH, PUF60, PYM1, RAB14, RAB1A, RAB5C, RAB6A, RACK1, RAD50, RAD52, RAN, RASA1, RBBP4, RBBP7, RBBP8, RBIS, RBKS, RBM10, RBM14, RBM17, RBM25, RBM39, RBMX, RCC2, RCN1, RCN2, RFC1, RFC3, RGS10, RGS11, RING1, RO60, RPA1, RPA2, RPAP3, RPL14, RPN1, RPP25, RRBP1, RRM1, RRP12, RRP1B, RSRC1, RTCB, RTF1, RTRAF, RUFY1, RYBP, S100A6, SAFB, SBDS, SBSN, SCN2A, SDF2, SDHA, SDHB, SELENOH, SEPTIN7, SEPTIN9, SF3A1, SF3A3, SF3B1, SF3B2, SF3B3, SF3B5, SF3B6, SFPQ, SIN3A, SKIC8, SKP1, SLPI, SLTM, SMC1A, SMC3, SMC4, SNRPD3, SNX27, SOX13, SP100, SPAG1, SPAG9, SRP14, SRP68, SRPK1, SRRM2, SRRT, SSBP1, STAT3, STIP1, STK38, STK4, STRAP, STUB1, SURF6, SYK, TAF15, TAOK1, TECR, TFAM, TFCP2, THOC3, THYN1, TIMM50, TKT, TLE3, TLN1, TOP1, TOP2A, TPM3, TPR, TPX2, TRAF2, TRAF3IP2, TRIM28, TUFM, TUSC1, TYRP1, U2SURP, UBA1, UBA6, UBR1, UBR4, UBR5, UNK, USP9X, UXT, VASP, VBP1, VPS4B, WDR44, WDR46, WDR48, WDR76, WDR77, WWTR1, XPO1, XPOT, XRCC5, XRCC6, XRN2, YAP1, YLPM1, ZFR, ZGPAT, ZMYM3, ZMYM4, ZNF146, ZNG1A
Column: mmc3.xlsx-HJURP_WT_vs_HBM_vs_control-Unnamed_13

Genes (81): ACTG1, ANXA2, AP2A1, AP2B1, AP2M1, ASF1A, ASF1B, C1QBP, CALM3, CBR1, CDAN1, CHAF1A, CHERP, DDX3X, DDX5, DHX9, EEF1G, ELAVL1, ERH, FMR1, FUBP3, FXR1, FXR2, HAT1, HIRA, HNRNPC, HNRNPF, HNRNPK, HNRNPM, HNRNPR, HNRNPU, HSPA9, LDHA, LTV1, MAGOHB, MAP7, MCM2, MCM4, MCM6, MCM7, MYO1E, NASP, NONO, NPM1, NUP88, NXF1, PABPC1, PAN2, PAN3, PARK7, PARP1, PARP2, PCBP1, PPIA, PPIB, RAD52, RBBP4, RBBP7, RBM14, RBM17, RBMX, RGS11, RIF1, SET, SF3B1, SF3B2, SPTLC2, SRSF1, SRSF6, SSRP1, TLK1, TLK2, TRA2B, TUFM, U2AF1, U2AF2, U2SURP, UBN1, UBN2, XRCC5, XRCC6
Column: mmc3.xlsx-ASF1A_vs_ASF1B_vs_control-Unnamed_10

Genes (186): ACAA1, ACACA, ACACB, ACBD3, ACTG1, ADNP, AGRN, ALDOA, ALYREF, ANXA1, ANXA2, ARRB2, ASF1B, ATRX, BAG2, BLMH, BOLA2, BUB3, C1QBP, C6orf58, CARF, CBR1, CBX1, CBX3, CBX5, CCAR2, CCT6A, CHD1, CHD4, CHERP, CLIC4, CSNK2B, CSRP1, DAXX, DDX17, DDX21, DDX3X, DDX5, DHX15, DHX30, DHX9, DKC1, DSG1, DUT, EEF1B2, EEF1D, EEF1G, EEF2, EIF3A, EIF3B, EIF3C, EIF3D, EIF3E, EIF3F, EIF3I, EIF3L, ELOC, ENTR1, ERH, FABP5, FEN1, FGF2, FLNA, FLNB, FMR1, FUBP3, FXR1, FXR2, G3BP1, G3BP2, GAR1, GNAI3, GPC1, GPC5, H1-10, H2BC12L, HADHA, HADHB, HAGH, HDAC2, HNRNPC, HNRNPD, HNRNPK, HNRNPL, HNRNPR, HNRNPU, HSPA9, HSPB1, ICAM5, IFT52, ILF2, ILF3, KPLCE, LAMA5, LAMB1, LAMC1, LDHA, LMNA, LMO7, LOXL2, LRIF1, LTV1, MAP4, MCCC1, MCCC2, MGMT, NKTR, NOLC1, NONO, NOP56, NOSIP, NPM1, PABPC1, PARK7, PARP1, PARP2, PCBP1, PCBP2, PCCA, PCCB, PDIA3, PEF1, PGAM5, PGK1, PIP, PKP1, PLCD3, PML, POF1B, PPIA, PPIB, PPIG, PPP1CB, PRDX1, PRDX2, PRDX6, PRMT1, PRPF19, PTBP1, PTH, RBBP7, RBM14, RBM17, RBMX, RCC2, RGS11, RNPS1, RPL14, SAFB, SAP18, SDC1, SDHA, SET, SF3B1, SF3B2, SF3B3, SFPQ, SNRPD3, SPAG1, SRP14, SRRM2, STRAP, SURF6, SYK, TDRD3, TFG, TGM1, THOC3, TKT, TLN1, TOP1, TOP2A, TRIM24, TRIM28, U2SURP, UBA1, UBE2S, UBTF, UHRF1, WDR76, XPC, XRCC1, XRCC5, XRCC6, XRN2, ZFR
Column: mmc3.xlsx-DAXX_WT_vs_HBM_vs_control-Unnamed_13

Genes (261): ACAA1, ACBD3, ACLY, ACTG1, ADNP, AGRN, ALDOA, ALYREF, ANXA1, ANXA2, AP3B1, APEX1, ARRB2, ASF1B, ATOX1, ATP5PD, ATP5PO, ATRX, AURKA, AZGP1, BAG2, BAZ1B, BOLA2, BRD2, BUB3, C1QBP, C6orf58, C9orf78, CALM3, CAND1, CAP1, CAPG, CAPZB, CBR1, CBX1, CBX3, CBX5, CCAR2, CCT6A, CD44, CDYL2, CHAF1A, CHAF1B, CHD1, CHD4, CHERP, CLIC4, COPA, COPB1, COPB2, COPS5, COPS6, CORO7, COX17, CPNE3, CSE1L, CSN2, CSNK2B, CSRP1, CUL4A, DAXX, DCD, DDX21, DDX3X, DDX41, DDX5, DHX15, DHX9, DKC1, DLG1, DNMT1, DSC1, DSG1, EEF1B2, EEF1D, EEF1G, EEF2, EIF3A, EIF3B, EIF3C, EIF3D, EIF3E, EIF3F, EIF3G, EIF3H, EIF3I, EIF3K, EIF3L, EIF3M, ELOB, ELOC, ERH, FABP5, FAS, FGF2, FLNA, FLNB, FMR1, FUBP3, FUS, FXR1, G3BP1, G3BP2, GANAB, GPC1, GPC5, GPX1, GRN, GTF2I, H2BC12L, HADHA, HADHB, HDAC2, HMGB1, HMGN2, HMGN4, HNRNPD, HNRNPK, HNRNPR, HNRNPU, HSD17B10, HSPA9, HSPB1, HUWE1, ICAM5, IDE, ILF2, ILF3, IPO5, IPO7, KLK7, KPNB1, KPRP, LAMA3, LAMA5, LAMB1, LAMC1, LIN7C, LMO7, LOXL2, LPP, LRIF1, LSM12, MAP4, MATR3, MCM2, MCM4, MCM6, MCM7, MFAP1, MYL6, NASP, NID1, NKTR, NOLC1, NONO, NOSIP, NPM1, NPM3, NUFIP2, OGA, PARK7, PCBP1, PCBP2, PDCD6, PDIA3, PGK1, PHF6, PHGDH, PIP, PLIN3, POGZ, POLR3A, POLR3B, POLR3C, POLR3D, POLR3E, PPIA, PPIB, PPIF, PPM1G, PPP1CB, PPP2R1A, PPP6R1, PRDX1, PRDX2, PRDX3, PRDX5, PRDX6, PRMT1, PRPF19, PSMD1, PSMD2, PSMD3, PSMD5, PSMD7, PTH, PUF60, RAN, RASA1, RB1, RBBP7, RBKS, RBM14, RBM17, RBM25, RCC2, RGS11, RNPS1, RPAP3, RPN1, RTRAF, SAFB, SAP18, SBSN, SDC1, SDC4, SDHA, SEPTIN7, SEPTIN9, SET, SF3A1, SF3A2, SF3A3, SF3B1, SF3B2, SF3B3, SF3B5, SFPQ, SKIC8, SLIRP, SMC3, SNRPA, SNRPD1, SNRPD2, SNRPD3, SPAG9, SRP14, SRRM2, SRRT, SYK, TFG, TFRC, TGM3, THOC3, TMA7, TNPO1, TOP1, TRAF3IP2, TRIM24, TRIM28, TUSC1, U2SURP, UBA1, UBQLN2, UBTF, UHRF1, USP9X, XPO1, XRCC5, XRCC6
Column: mmc3.xlsx-DAXX_WT_vs_SIM_vs_control-Unnamed_13

Paper: PMC10114496
